Paper: PMC9883572
Source: Rummagene, which extracts columns of genes from supplementary tables. Genes are given as human symbols even where the study used another organism, and not in the table's order.

Column: CAM4-12-1471.nxml--Unnamed_5
Caption: cytology (0.611 vs. 0.491, p < 0.001) but lower in the mesothelioma (0.258 vs. 0.6**7**)  Risk of malignancy in a) pleural biopsy and b) effusion cytology subclassified by diagnostic subgroupsLymphocytosis/lymphoidC2C3C4C5
Genes (5): ROM1, C4A, C5, C3, C2
